Paper: PMC6975549 (part 5 of 11)
Gene lists read by software from the paper's tables and supplementary files (Rummagene). Names were converted to human gene symbols, whatever the organism studied; row order is not kept.

Column: pcbi.1007607.s010.xlsx-Skin-Unnamed_0
Genes (2371): BTG3, PHACTR3, OSCAR, SALL1, CDH1, CFL2, SCG2, EVA1C, PRSS3, AKR1C2, NPDC1, CAPN6, FAM107A, SIGIRR, LGALS3BP, BAK1, COL3A1, SERINC2, S1PR5, PLA2G4F, FAM81A, BEX2, CDKN2B, ESRRG, GSTP1, SLC27A5, OLFML1, KRT14, KLRB1, RNASE6, GSDME, MOXD1, TFF3, VSTM2L, S100P, DPEP1, MAP2K6, IL18R1, PRICKLE1, SCN3A, TENM3, SPRY4, FLRT3, GLB1L2, GALNT7, CA12, DIP2C, IL20RA, PDZK1IP1, SACK1F, VGF, OMD, C1orf116, CYP24A1, HBB, RPL39L, KCTD14, ACTL10, GYPC, OTX1, NAV1, THNSL2, ADCYAP1R1, FBXO32, F13A1, CAV2, BEX4, PARM1, SCML1, ID1, LRRC4, LGALS1, PBK, ROS1, SLC35F1, SPOCK1, SLC28A3, MOK, KCNQ3, CD14, GADD45G, SFTPD, BMPER, RETREG1, BMPR2, STRA6, SLC16A14, MPEG1, DBP, DYNC2H1, PRRT4, EPS8L3, PCDHB2, NEFH, PREX1, CST7, COL2A1, SULT2B1, CCDC146, PAG1, SLC16A8, RASSF10, AKAP12, COL1A1, COMP, FAM78B, GMDS, SEPTIN8, NMNAT2, MAGEH1, VSIG4, GPR19, ZNF300, IL2RA, GSTA2, TUBB2B, SLC17A4, FAM20C, UCP2, MUC5B, MYT1, IL1B, INA, BIN1, NPY, CLDN18, LIX1, SLC15A2, GAS1, P2RY1, CAMP, TPBG, HSPA2, TMEM218, DCN, HOXB2, DSP, VAMP8, COX7A1, CRYM, HPSE2, ITGBL1, MAP7D2, KYNU, SOBP, FGFBP1, GNG4, FHL1, SPRED1, ADAM22, H2BC11, CDX1, TF, C12orf75, CHST4, H4C3, GDF15, CDC42EP3, SCG3, RGS17, ATP6V0A4, PITX1, CTSB, HGFAC, MYEF2, FOXQ1, NELL2, VXN, FGF12, RGCC, CPVL, PLVAP, NRN1, CXCL13, B4GALT6, SIRPG, SERINC1, RHOU, CCK, TENM4, RTP4, ZP3, PYY, EGFLAM, GNB3, ACTL8, TMEM35A, PROM1, PDIA5, PLEKHG4B, DNAJC15, METTL22, FAP, RAB41, HOPX, ATP11A, DNAJA4, FCMR, ADGRG7, NICOL1, CHMP4C, DES, CP, GPRIN2, CD36, ITGB1, CAVIN3, DNER, DKK1, ACKR4, SH3BGRL, ROGDI, DCXR, IGLL5, FAM20A, WDR38, P4HA3, SERPINA6, SLC6A17, ST6GALNAC2, PLA2G4A, BAMBI, QPCT, GZMA, CABLES2, FOXF1, DUSP6, SLC39A4, RHOBTB3, KIFAP3, CSTA, TNFRSF10D, EEF1A2, STK26, STAC2, BCAN, ALPG, CCNE2, MT1E, MTCL1, RPP25, RAPGEF5, SLC1A3, CMTM7, CFD, MARCO, SEMA6A, SECISBP2, H2BC12, NRGN, VSIG1, GRIA2, MMP10, DUSP23, LPCAT2, SLC16A6, SPINK4, SACK1E, PEBP4, ZBTB42, TRNP1, JPH3, RBP7, ADAM12, BANK1, CAMK2D, SNTB1, HAPLN3, PLA1A, CPLX2, GRPR, MFAP4, CCL19, ATP1A3, NELL1, PPP3CA, IFI27, SLCO4C1, MSX2, LAMA3, RGS16, ACE2, COL4A1, CSF1R, ASTN2, TTK, LMO7, STAT6, TUBA4A, ECHDC3, MKRN3, PRDX2, DCDC2, C2CD4B, CPNE8, CXCL5, ARTN, MICAL2, ADGRG6, FGB, GC, SIX3, SLC35G2, FRMD3, HOXD10, SNCA, HRK, FAM124A, CLDN10, RIPK4, CHRM3, SLC7A3, MBP, PNOC, CA11, FOCAD, LTB, VNN1, CXCL6, NTRK2, PAQR6, ULBP2, NGF, HOMER3, AGT, MYEOV, ZSCAN31, CTNNA2, CYP2C9, RAB11FIP1, LAPTM5, DOCK11, TMEM200A, ENPP5, AKR1C1, TEX30, TUSC1, LCP2, ADM2, KLK7, FPR1, HLA-DRA, TGFBI, TCEA3, UGT8, NINL, PPP1R9A, KANK1, SYCE1L, FMOD, LOXL1, IMPA2, ACER2, AGMO, GSTZ1, FAR2, TDRP, DOK7, TTPA, IGFBP4, NUDT11, GSAP, ST6GAL1, KRT6C, RAB26, IRX5, SERPINA3, SCRG1, LRRC32, RERGL, REC8, HOMER1, CD207, DIPK1C, SEPTIN11, NGEF, CC2D2A, TP63, C6, SFRP5, IL1R2, CXCL9, MCEMP1, RFLNB, FAM162B, CCN2, NUP62CL, SLC43A1, ATP10A, OLFM4, KRTDAP, CTPS2, HTATIP2, ANTXR1, MT1M, MERTK, AOX1, GPT2, VEPH1, MYH7, APOF, OSBPL5, KRT8, CDH10, CD99, PTER, SOX9, ARHGEF19, MT3, FUT6, SPACDR, HKDC1, C6orf52, SOX15, PDLIM4, STMN2, ADGRG2, LYZ, CHST9, SPINT2, TNS4, GABRG2, COL4A5, PPP1R3C, IL17D, DEPTOR, SLC1A1, SST, RRAGD, CD68, SPINK1, VCAN, DPT, ALDH1A3, SPARC, CEP135, ABTB3, AGR3, KRTCAP3, ASPNAT, NPTX1, MACC1, KRT19, ITGA4, GLI3, DNM1, ENKUR, HSPB8, SHOX2, DKK4, GPR27, CYBA, GDA, ERMP1, PERM1, SERPINB3, BPIFB2, EDN1, LY6H, ATCAY, PLN, CCL2, PLEKHS1, PLIN2, CNTN1, FABP6, SCGB1A1, LILRB4, GGT6, PTPRR, IGFBPL1, RPL18A, FOSL1, HYI, SCD, C12orf56, RTL8C, NXPH1, REG1A, TMEM158, LRRC17, FXYD5, RHOV, PAK3, IFI44L, PDX1, TFPI, SELENOP, KLK6, SFTPA2, MTARC1, ITM2A, PRR15L, UGT2B7, LPAR3, SDCCAG8, STMN4, ARHGDIB, GPX1, PMAIP1, GPRC5C, CACNG7, NMNAT3, PRSS12, CDH4, CRYBG3, KIRREL3, C1RL, PRR15, AQP1, S100A7, CRISP3, EFHD1, BEX3, BEGAIN, SEMA6D, MATK, HBEGF, CIART, ITM2C, PRSS8, CD1D, AEBP1, THBD, AKR1C3, S100A14, LMO1, MAMDC2, SPON2, CNN3, COL17A1, TMEM139, SERTAD4, PSMB9, CLIC4, CNTN3, SLC26A11, COL10A1, DHCR7, BCL11B, P2RX7, PYCARD, NLGN3, GALNT3, SYT4, SACK1A, CPA3, IGDCC4, P2RY12, ST8SIA6, ITGB6, BHLHA15, TIMP2, DRC11, CYP2C8, CTSZ, LBP, PARP8, PIK3R1, SELENBP1, CLPSL1, KLF4, RTN4RL1, MT2A, CRABP1, DYNLT3, PLCG2, ANXA4, MICU3, KCNJ4, CAAP1, PLAAT2, TSPAN9, GBE1, SLPI, NRXN2, ZFAND2A, PRDM8, SERPINE1, PCLO, FAM131B, CHL1, PDE6B, CXCL10, SCGB2A1, PLXND1, COL7A1, CDC42BPG, PIEZO2, CMKLR2, LAMB3, ADGRL4, HSBP1L1, CUX2, MLPH, SLC2A5, ASPN, TPSG1, PCOLCE2, SAMD13, MXRA7, LMX1B, GOLGA8A, SH3BP5, RERG, CD44, SNAP91, ACP3, KCNMA1, SRPX, ELAVL2, SBSN, DNAJC22, POPDC2, RPL27A, MYO1E, GRIA4, PLS1, LANCL2, NYAP1, SLC12A7, EVI2A, PMP2, PCYOX1L, CHST10, MFSD2A, NRXN3, FGF9, METRNL, SERPINA1, ZNF683, GAL, GADD45B, NTNG1, SLITRK2, PRRX2, TRIB3, SPX, COL12A1, EVA1A, THOC5, FXYD7, SCEL, TCIM, COLEC12, PHYHIPL, TIAM2, PJA1, SLC35F2, ABCC2, PRODH, CCDC198, RAB25, GABRP, PLOD2, DPP4, EPHA3, ETNPPL, H2BC5, SLAMF7, ZNF91, GATM, MMP3, DYSF, HS6ST2, CCNP, KIF26A, NRIP1, LDLR, CHST1, BMP2, PFKM, TESC, SRPK3, CHIT1, IGFBP1, B4GALNT1, RXRG, EIF1AY, PIGR, PLA2G4C, FOLR1, ADAMTS1, RPP25L, PLAGL1, FOXA2, LTBP1, S100A10, KRT7, DPYSL4, ARMCX4, HSH2D, ELF5, SORL1, ABHD12, ALDH1A1, TCF4, CLIC3, MAPK8IP2, HLA-DQA1, FAM169A, NECAB2, ALDH3A1, GJB2, PDLIM3, IL3RA, GGH, SPMIP6, SOCS2, ORM1, KCNJ16, ATP8B1, FAM241A, COL23A1, RRAS, LYPD2, MAMLD1, THRSP, BIN2, GUCY1B1, CDH16, TSPAN7, TIPE3, NLRP2, DYNLRB2, ELK3, ALDH1L2, TRAPPC6A, CXCR6, CDX2, OVGP1, FAM110B, CXCL8, PGAP4, RHBDF2, RELN, CD302, PGM5, WIPI1, PTPRT, CA9, ARHGAP22, SV2B, CHI3L2, ITGB5, C5, MXRA5, KRT15, ADAMTS2, PRSS23, CALML3, PLPP1, NCKAP5, GPRC5A, SAMD11, CNN1, CD52, MYOZ1, CDIP1, KIF21A, COL22A1, C1orf198, NKAIN1, HEY1, TNFSF10, SOX5, CYB5A, RIPPLY3, NRCAM, BPIFA1, SYNM, MFAP2, PTGFR, CD96, AQP3, WSCD1, ACAP1, NMU, IGSF21, CADPS2, ETV5, SALL3, ZNF268, TMEM100, CCNK, NES, PLXNA2, ELL2, ARHGEF28, TNNT1, FABP4, TMEM216, C4BPB, REG4, ZNF486, SCGB2A2, DRAM1, TCEAL5, MYCN, CCR7, ABCB1, TRPV2, PTK7, OTUD1, IL24, SLC25A18, OPCML, PLAT, NALF1, SLC6A11, DIO3, CDHR5, SLC36A4, CLDN8, GATA6, SCPEP1, UCN2, FGL1, HSPA4L, P4HA2, SNCB, EGR1, PTAFR, CAVIN2, PYHIN1, EMP3, GINS1, MAPK10, STMN3, BRINP2, FANK1, AVPI1, ACSL1, CTNNAL1, SERPINF1, H4C8, TMEM190, CKS2, COL6A3, CYSTM1, POU2AF1, TSPYL5, PEG10, TNFRSF18, SLCO4A1, EPSTI1, ASAP1, GOLT1A, CAPS, CTSW, LMO3, TNC, CCN1, ADCY5, CYP17A1, GABRA3, SEMA5A, CYP4F11, PLA2G5, SLC7A5, INHA, CD38, VTCN1, CYP3A5, TANC2, S1PR1, KPNA7, LPXN, DLL3, PLAC8, RNF175, GNG11, CCL20, PTN, MT1F, LDHB, GAL3ST3, SLC38A4, KLK4, CST2, FUCA2, SHISA2, CACNA2D1, LYPD1, NOG, KIF17, NPW, LGI4, NAA15, KDM5D, SPOCK2, VPS37B, UBE2E3, BAALC, PIP, LAMA4, TCF21, TMEM163, AOC1, RGS10, PRSS33, CDKN3, FZD6, TNN, KRT13, OLIG1, RNF128, RPL22L1, GFAP, BEX5, MDK, TMT1B, ZFHX4, FADS3, PLK2, CPPED1, TRIP13, TAC3, C4BPA, NCCRP1, ADGRB2, CRIP2, UGT2A3, NDN, TENT5B, SCN2A, DNAAF11, CD6, RGMA, ARMCX2, CABCOCO1, GJB1, PPP1R14A, PCSK1, COL9A3, ADGRL3, RAB20, GBP5, SLC26A9, PSD2, E2F5, WT1, CEP15, SMAD1, SHISAL1, HPDL, KLHL14, PDGFC, FAM3D, MAG, P3H2, DEPP1, TIGAR, CFI, TMPRSS4, C3, CALML5, NADSYN1, CRTAC1, NANOS1, GABBR1, PVALB, TMEM47, FRMD5, STEAP1B, SRGN, CD200, FABP7, SLC44A1, COL15A1, TCEAL3, DAAM1, JCHAIN, NPM3, ROR2, TNNC1, SNCG, TRIP6, DNALI1, FAM107B, CEACAM5, TFF2, DPP6, ATL1, PTP4A3, KBTBD11, TMEM121B, SLITRK6, TCL1A, PCDH9, EBP, CACNA2D3, SPDEF, FOXC1, AMBP, TSPAN8, ITIH2, TTC39A, DERL3, PDLIM1, LEFTY2, CLEC2L, SPMIP5, CCR2, MAN1A1, ABHD15, ADH1B, CAPN8, GNG12, B4GALNT3, EMILIN2, C4orf33, CAPN9, WDR72, CHST6, SPACA6, PLEKHN1, ADM, SPDYC, CCND1, ATP11C, IRX4, UPP1, RARRES2, ZNF467, SLC7A2, PNMA3, MPP1, PAQR8, SFTPA1, ICAM1, SLC7A4, NID2, NR2F1, ELOVL6, COL28A1, C1R, ERP27, SIM2, CABYR, GALNT13, PF4, CLCN4, PLEKHB1, RTN1, GMPR, SCNN1G, CRABP2, SERPINA5, SERPINB5, MPZ, MNX1, HYAL1, EPB41L2, IRX1, DSC2, ICOS, REG3A, SLC35F5, GLYATL2, FCGR2B, DENND2D, KLK5, CTSH, LRRK2, EXTL1, APOH, APOBEC3G, COL26A1, ASS1, ADGRL2, TMEM132E, ALB, PRAME, PCDHB14, PHLDA3, RAB15, ASH2L, ALDH5A1, PLPP2, TNFRSF4, TRABD2A, SLFN11, PYGL, MGMT, YOD1, CST4, CTSK, MAFB, VSIG2, KCNE3, LDHA, APOBEC3A, SERPINE2, PIMREG, KCNMB4, ZNF738, SDC1, MYOF, SMOC2, SEMA3A, S100A4, MANSC1, BCL2A1, ID4, TSC22D1, SBSPON, IDO1, VWA7, PLA2G10, MLLT11, E2F7, HAPLN1, NME4, GMFG, CALB2, GPR143, STK32A, PYROXD2, RTTN, MCOLN2, GPHN, DLK1, NTRK3, GABRD, A2ML1, VIM, FAM149A, LAPTM4B, HSD11B1, ZNF703, UCHL1, TNNI3, CARD11, GEM, KLK12, PLAAT4, BARX1, SPRY2, CD247, IGF2BP2, SERPIND1, ARL14, XAF1, ELAPOR1, SH3BGR, SCGN, SFRP1, OLR1, GRB10, LGALS8, ADGRF1, SPINK5, ALCAM, CHKA, C8G, SLC3A1, STC2, GDPD5, MUC6, NCAN, EXOC3L2, VEGFC, JUN, EVX1, ISG20, ISM1, ENPP3, CEACAM6, CSRP2, LRRC61, ERAP2, POF1B, VAMP5, HSPG2, SCGB1D2, GCNT3, LOXL4, NUPR1, IGF2BP3, RASIP1, CYP2B6, LHFPL4, ERRFI1, COL1A2, ACTN2, DOCK10, RARRES1, TIMP4, SRM, CXCL14, BMP4, ALKBH3, SLC27A6, FBXL16, DSC3, NETO2, GBP4, EMC10, PTPRN2, ACKR1, GPD1, RAB38, MINPP1, BEX1, CTSE, PDIA2, GBP2, CYP11A1, ZNF415, TMEM59L, TYMP, TNFAIP8, OIT3, PMEPA1, CHST7, MMP7, KCNN4, SAMD5, IRX2, PRKAB2, KCNK2, CDC42EP5, HSPA6, MDH1B, WFDC1, SMOX, MEDAG, HMGCS2, RHOJ, PXDN, ADCY8, IRX3, SULF2, GALNT17, CD69, ST6GALNAC5, KIF3C, CADM3, ADA, CYP2S1, AKR7A3, CD84, MRO, ABRACL, RASD1, SGCE, ZNF883, MAPK12, TES, GAP43, DSG3, NAP1L5, CREB3L3, CTNND2, COL5A2, ADORA1, SLC6A8, HACD1, MX1, CLGN, CDKN2C, PSAT1, TMEM184A, TRIM9, LGMN, H2AC13, TMC4, TUBB2A, COL5A1, TGFBR3, ROBO1, PTGER2, GLDC, PROM2, PSTPIP2, UBE2L6, GLIPR2, BCHE, BAIAP2L1, KIF18A, SLC4A3, SACK1D, TMEM171, NEXMIF, PPARG, WDR47, NAT1, THBS1, ERICH5, ALDH2, CLEC2B, S100A8, CCND2, CMBL, CNGA1, CA8, ANXA5, SYNGR3, HPN, PSIP1, DUSP4, FOXJ1, GPR87, ISL1, ELFN1, POU3F3, KCNN3, PCDHB4, SLC6A15, C5orf46, PTGES, DHRS2, SULT1C4, NKAIN4, PRKCB, KRT4, ABLIM1, CCDC160, PLA2G2A, RDH10, ADH1C, FGF19, LRRN1, GABBR2, SYT8, SEMA3B, CCDC181, HDDC3, SLC27A2, RAB31, PRSS1, ANTXR2, SIGLEC7, SUCNR1, PKIA, GAD1, BCAR3, RMI2, COL11A2, LRG1, TWIST1, GSTA1, COLGALT2, CLDN1, MEST, SERGEF, PLPP3, FHOD3, TAC1, LCK, CACNG4, TGIF1, DDB2, ANPEP, NNMT, CLCA2, ITGA11, MMP13, DDIT4, RNF212, LY6E, PKP1, GAA, NNAT, SOX21, PXMP4, SCCPDH, GLIPR1, RNF112, DUSP26, SLC6A12, CEACAM7, GKAP1, GJB6, C1S, OASL, MFAP5, ALPP, GNGT1, MAOA, CORO2B, TDRD9, ARHGEF26, ANKRD1, FAM111B, CNR1, PLP1, RORA, PKIB, LILRB2, NDFIP2, FAS, NMB, POPDC3, NR0B1, SLC22A15, CYP1B1, SPAG4, TJP2, PI15, BARD1, PNMA8A, PALLD, SAMD9, LXN, CEBPD, MOCOS, KCNJ15, KLK1, PPBP, TMEM270, EDNRB, FCN1, APOBEC3B, BHMT2, KLK11, NAPRT, PLPP7, FOXL1, ACTG2, NLGN4X, ARHGAP18, FREM2, BNIP5, ASPRV1, PCSK9, SERPINB6, KRT20, ENDOD1, GBP1, THY1, WLS, DRC9, CORO1A, COL14A1, DDIT4L, PLA2G1B, DLGAP3, CFAP144, THBS4, DOK5, VLDLR, SLC26A2, KCNG1, LRRN3, ROBO2, CAMK2N2, GALNT15, XYLT1, MT1H, ZNF600, OSR2, ZC2HC1A, MAP2, PRXL2A, RHBDL2, EPHB6, MLKL, MIB2, TRMT1L, LYSMD2, ANXA10, BTBD17, HLA-DRB5, CSAG1, DSG2, SDC4, RAPGEF4, PDIA3, APLN, ARHGAP36, TMSB15A, IL13RA2, RBP4, AQP9, KRT86, SLC30A2, FST, GREM1, CLC, RNASE2, BPIFB1, PABPC4L, TMCC2, FRZB, PWWP3B, CCL21, CA4, CHST8, MUC15, TMT1A, GRP, TESMIN, IPCEF1, TM4SF4, RAB3IL1, ZIC2, SHD, TMEM45A, NKX2-3, C2CD4A, CAV1, SIMC1, CACHD1, LPAR6, SERPINB4, PRRX1, C19orf33, TPX2, RASAL1, HSD17B8, SMPD3, CHGA, ITGA3, APOA1, SELP, CPB1, NDRG1, FN1, HENMT1, SLC22A3, ODAM, ALKAL2, ARMH1, OLFML3, CMTM8, IL20RB, CNRIP1, SPRR2A, S1PR3, PI3, CADPS, UPK1A, SUSD2, AKR1B15, ANXA3, SEMA4A, ETS2, GRB7, FGF1, RNF135, CRB3, SLC18B1, RIMS2, GABRE, ESRP1, CDKN2A, ANKEF1, IL22RA1, GPR160, TRPV6, MUCL1, PRKAR2B, CXCR4, MAF, DMRT3, EFHC2, MAL, CRLF1, C2orf72, F2RL2, DEF6, CINP, GUCY1A2, HPGD, MET, CARMIL3, A2M, CNTNAP2, BASP1, SH2D4A, BCAT1, LAMP5, TLR2, TNFRSF11B, PLEKHM1, ANXA6, CAB39L, ASTN1, WIF1, STOX2, FDCSP, RNF157, FUT8, KRT6B, RAB3C, LGR6, DMRTA2, SLC30A1, HTRA3, AKR1B10, TLE1, ST3GAL5, STXBP6, DAPL1, LIFR, NTM, CLDN2, RAB34, KIF5A, POMC, EGFR, PCSK5, CCN5, ACKR3, SMOC1, MFSD6L, KLF2, RASGEF1A, RAET1G, TMEM145, NACAD, SERPINB7, CALY, ST6GAL2, S100B, TACSTD2, TFAP2B, AIM2, KLRG2, RPS4Y1, CNKSR3, GPM6A, HLA-C, EMILIN1, NRARP, BBOX1, TMEM200B, KL, SERPINB1, TMOD1, DLGAP1, FUCA1, ATRNL1, STEAP4, NRSN1, HCAR1, GRIA1, ABCG1, EPHA2, GNAO1, EPHA7, ERBB2, FASN, DGKG, ZBED2, CCDC184, LTF, TRPA1, IGF2BP1, TMEM52, B3GNT3, ACADL, HPCA, CKMT2, MT1A, GSPT2, NDRG4, BARX2, ASPHD1, F3, MYL9, CYP26A1, HYLS1, SALL4, GNAI1, CAPG, GALNT5, FAM174B, GLMP, PTH1R, LAMA1, IL17RB, BMP7, CADM4, PLEKHG1, PCDH19, H1-2, NOP56, B3GNT5, FAM241B, TMEM45B, MME, RAB27B, ICA1, HABP2, MMP1, ASIC1, KIF12, FBP1, CLDN3, MNDA, AARD, COL9A2, ROPN1L, NKAIN2, KLK10, PTGS2, MMP9, LY96, GP2, ENTPD3, BHLHE22, OPTN, SPRY1, GGT5, KBTBD12, ATP1B2, THSD7A, CD2, FLOT1, CFAP90, LAMP3, TXN, STAR, EPCAM, PCLAF, ME1, SFRP2, NOL4, SCGB3A1, ADRA2A, PPP1R3D, SLC33A2, TFF1, TMEM176B, IFIT1, FHDC1, HOXD13, BACE2, GFPT2, KIF20A, ATF5, ADAM23, MYBPC1, S100A11, MSLN, B3GALT1, PPP1R14D, CHI3L1, GPM6B, M1AP, GLB1L3, ICAM3, SCNN1A, CDH17, KLK3, HSPA1A, KRT6A, ALG14, SLC38A3, PRKCZ, SCG5, IRS2, LRRN2, MCTP2, HORMAD1, CT83, NECTIN3, LTBP2, CCL11, ITGA2, AQP5, PHGDH, GPER1, LSAMP, ZG16B, ELF3, RAB39B, SPP1, MALT1, RAMP1, IL27RA, ZNF750, CCL7, ENKD1, SHROOM2, GNG3, POGLUT3, LILRA5, STEAP1, TMPRSS3, TCEAL7, SLC34A2, SPTSSB, RAET1L, ANK3, CHGB, HPR, EIF5A2, SLC6A1, CORO2A, GALNT14, MACIR, EDARADD, ZNF83, PPP1R14C, MSR1, RBP5, ENO2, WFDC2, CCNI2, ANGPT2, TMEM132B, TMEM108, BNC1, PRAC1, UPK1B, LCN2, PSCA, CTHRC1, ITGAL, ADRA2C, ID3, TSPAN33, CTSC, GSTO1, CISH, TM6SF1, APOL1, PITX2, SELENOM, IL1A, ENPP4, PI16, HTR3A, TLR7, SLC66A3, DPY19L2, APLP1, PROSER2, CXXC5, PGR, S100A9, ACP5, TUBB6, EYA1, CILP2, TCN1, NPTX2, TSPAN31, LHFPL3, BFSP1, CDKN1C, ARHGDIG, LIF, NR2F2, CD55, GDPD2, CPXM2, IFITM3, GBP6, CAPN5, KITLG, MXD4, BRINP3, LHFPL6, PROCR, SAA1, BST2, FAIM2, SLC1A2, G0S2, ELF4, PLAU, PDGFRA, CCDC3, SYNDIG1, APOE, SLC26A3, TTBK1, MAPK8IP1, ATP13A4, MSN, PROS1, TMEM151A, ARL6, SIX1, SNX10, CD3D, GCLC, PTGER4, MSX1, SYNE4, KLHDC7A, ST3GAL6, COCH, CX3CR1, ID2, FLT3, SCGB3A2, MCAM, CASQ1, FAM163B, ANKRD35, SP8, TENT5A, HES5, HSPH1, MICAL1, GATA4, COL11A1, GFRA1, GTSF1, ACTA2, GFRA2, LRRC4C, SPRR1A, TM4SF1, HMOX1, SLC16A3, CLSTN2, MGST1, CEMIP2, RRM2, KRT5, POU5F1, FAM43A, ACSS1, ARHGAP32, NBEA, PIR, KCNB1, OLIG2, VCAM1, XDH, KLK8, HRCT1, AADAC, PLEKHO1, CLU, MEOX2, BEAN1, POSTN, FGD6, AP1M2, TPST2, NME3, PTGDS, TRIM29, EPHA1, C7, TK1, RGS2, CMTM3, HAPLN2, CLDN5, CCL28, PIP5K1B, ATP1A2, EPB41L3, DNAJC12, PKP2, DEFB1, FGG, RHOD, PDGFD, DMKN, ADCY1, MAL2, AMPH, EBF1, CARTPT, CITED1, LGI3, CALD1, MGST3, SLURP1, MACROD2, CFAP53, FERMT3, PARP3, PTGFRN, XKRX, SSTR1, ZNF853, NKD2, PLAA, ALDH1A2, F10, NOTUM, HOXA7, ZFP82, PIPOX, CFH, PLLP, TSACC, ITGB8, SULF1, CCDC74A, TEAD4, GZMB, LARP6, SERPINI1, LGR5, SPNS3, PCDHB10, TMEM156, TDRD7, RASEF, VANGL2, TNFAIP6, RAB17, TBX3, FBXO2, TIMP1, KRT23, DMBT1, SLC13A3, C6orf141, ENPP2, SQOR, INPP1, HERC5, TUSC3, TBX1, MUC1, CCL13, NPR3, PTGR1, AGR2, XKR9, SOWAHD, LAMC2, GSTA4, TMEFF2, LGALS3, SLC38A5, CHPT1, SPRR1B, SLAIN1, ACSM5, GPR135, PDE8B, GRIA3, PCP4, PTPN13, CRISPLD1, CXCL3, PAPSS2, HLA-DPA1, C1QL1, FKBP10, ETV7, TMCO4, MAP1A, KCNIP3, THBS2, CLIC6, TRPS1, ACOT4, PRSS50, PARP6, IER3, USP2, AZGP1, MAGED1, ALDOB, SYT12, CEACAM1, JARID2, IVNS1ABP, ELOVL2, TPSAB1, KCNS3, PRIMA1, RGS7, CLDN4, PPP2R2C, SCUBE2, MAGEA4, SFTA2, ZNF560, TLX1, COBLL1, FHIT, GATA3, IFI30, CTTNBP2, MTHFD2, ALDH3B1, GPR37, PLS3, PLBD1, ONECUT2, ESPN, MRGPRF, ZNF57, CENPV, MGLL, SNAI2, TMEM178A, TAGLN3, ZNF773, MREG, DUSP10, TSPAN12, SLC22A17, CAPSL, CA2, TTR, ARG2, PTPRZ1, CHST11, CMTM5, S100A2, GSN, ADSS1, DDX3Y, PITPNM3, CILP, CRYAB, NAV3, SCNN1B, CDC42EP4, SGK1, UBE2E2, GALNT6, C1orf53, LOX, MYC, ZNF518B, CXCL2, SHROOM3, CYP27C1, NANOS3, SPINK2, MYLK, FOS, IFI16, KCNK5, GHR, EFR3B, FZD10, S100A6, TSPAN2, BLNK, MEIS2, ADGRF5, GSDMC, FBN3, CLTB, ABCA12, FAM133A, MUC13, SRMS, HOXB13, HMCN1, EMX2, NQO2, RND2, APOC1, ALOX5AP, GPR183, FAM131C, NTS, SYBU, LGALS4, PGC, PADI3, APOD, CCDC8, TCEAL2, SPARCL1, DNAL1, PEA15, CD9, PTPRH, ABCG2, PRR18, APBA2, DTX4, FMN2, CLEC11A, OXTR, DCBLD2, LUM, OLFM1, CD83, AQP4, DHX32, TMPRSS2, MORN5, LY6G6C, FXYD3, ADGRB1, SYCP2, NEURL1, CXCL1, GLT8D2, ASRGL1, ESM1, NDP, UBE2C, CST1, TBX21, TRIB2, TNFSF11, VSTM2B, NAPSA, COL13A1, GIMAP2, FGFR3, TRPM4, HOXA13, TFPI2, AKAP6, EFEMP1, ZNF423, TCEAL4, ANXA13, BMPR1B, EOMES, RBP1, CIMIP1, DTD1, APOA2, SLC14A1, TNIK, PLCXD3, KIF1A, SEPTIN3, FOXG1, SIK1, HEPACAM, RAC3, RFX5, GASK1A, SLC22A4, HPD, NDNF, HTRA1, MAP6D1, TENM2, CXCL12, STOM, KCNK15, SOX8, AQP11, ST6GALNAC1, FES, IL4I1, HES4, CDH26, MUC4, HGD, AK5, SLC16A4, IGFBP2, SLC24A3, RIPK2, DUSP5, MOB3B, VIP, STC1, VGLL3, COXFA4L3, YPEL4, ITGA9, SNX22, TFAP2C, GABRB3, ABAT, FGA, RGS4, SLFN12, CXCL17, RAB32, LRRN4CL, CSF3, INHBB, IFI6, NTNG2, RFXANK, ADGRA1, NEURL1B, NT5M, EMP1, OPN3, BSPRY, NTN1, PIM1, GALNT12, MN1, PPL, ELAVL4, SDC2, KISS1, MAP1B, CCL8, FILIP1L, BRF2, ADAMDEC1, KHDRBS3, TRIM31, PSD3, PCSK1N, SDR16C5, PADI2, PCK1, EDN2, FNDC1, CD1C, CKB, LARGE1, ARMCX3, NQO1, PLA2G3, CACNG6, CLDN6, HOXC4, NAALADL2, GPC3, AMN, GCHFR, NCAM1, TSPAN13, SYTL2, TSPAN1, FAM167A, SLFN13, PLAUR, SOSTDC1, LRRTM3, MAT1A, FKBP1B, LRP4, CST6, ZCCHC18, LPL, TMEM130, MAGEA1, LRP2, EFS, IL7R, IL2RB, PTPRD, CHRNA1, B3GALT2, EPN3, HSD17B2, ABCA8, MT1G, KCTD1, SCARA5, CYP4B1, SPRR3, PUM3, OCIAD2, RCOR2, UNC13A, TMTC1, C9orf40, GALM, PLPP4, IER5L, SPAG6, RGS11, GPNMB, FERMT2, SMIM24, VAV3, PRSS21, BRINP1, SNCAIP, SFTPB, TOR4A, TIMP3, IGF2, CADM2
